Paper: PMC4967295
Source: Rummagene, which extracts columns of genes from supplementary tables. Genes are given as human symbols even where the study used another organism, and not in the table's order.

Column: 12920_2016_212_MOESM6_ESM.xlsx-Breast-MAG-Gene_Symbol
Genes (236): ACVR1B, AKT1, AKT2, AP2B1, APC, APC2, APEX1, AR, AURKA, AXIN1, BAD, BAK1, BAX, BBC3, BCAS2, BCL2L1, BCL2L11, BID, BRCA1, BRCA2, BRIP1, BTRC, BUB1, BUB1B, BUB3, BUD31, C1QBP, CASP3, CASP7, CASP8, CCNA2, CCND1, CCNE1, CCNE2, CDC25C, CDC42, CDC5L, CDC6, CDC7, CDH1, CDK1, CDK2, CDK4, CDK5, CDK5R1, CDKN1B, CDKN2A, CDKN2D, CHEK1, CHEK2, CHUK, CKS1B, CRNKL1, CTBP1, CTNNA1, DAXX, DCLRE1C, DDX23, DHX15, DHX16, DHX8, DNMT3A, E2F1, E2F2, E2F3, E2F5, EFTUD2, EIF2AK2, EIF4EBP1, ERBB2, ERBB3, ERCC2, ESR1, FADD, FANCA, FANCD2, FANCL, FASLG, FGD1, FGF4, FGF5, FGFR1, FOXG1, FRS2, GATA4, GNL3, GRB2, GRK1, GRK2, GSK3A, GSK3B, GTF2A2, H2AX, HDAC1, HDAC2, HDAC3, HIF1A, HNRNPUL1, HSP90AB1, HSPA5, HSPB1, HUWE1, ID2, IGF1R, IKBKB, IQGAP1, IRAK1, JUP, KRAS, LCK, LEF1, LIG3, LIMK1, LSM2, MAD2L1, MAP2K2, MAP2K4, MAP3K1, MAP3K13, MAP3K2, MAP4K1, MAP4K2, MAPK13, MAPK9, MAPKAPK2, MAPKAPK5, MAX, MCM7, MDM2, MLH1, MSH2, MSH6, MYC, NBN, NF1, NFYA, NUCLEOLIN, PAK1, PAK2, PAK4, PARP1, PCNA, PDPK1, PHF5A, PIAS2, PIAS4, PIK3CA, PIK3R2, PIK3R3, PLK1, POLA1, POLB, POLR2A, POLR2H, PPARD, PRKCZ, PRKDC, PRMT1, PRPF19, PRPF3, PRPF31, PRPF4, PRPF6, PSEN1, PTEN, PTK2, PTTG1, PYCARD, RAC1, RAD23B, RAD50, RAD51, RB1, RBL1, RBX1, RELA, RET, RIPK2, RPS6KB1, RRM2, RRM2B, SF3B1, SF3B2, SF3B3, SF3B4, SHC1, SHH, SIN3A, SKP2, SLC2A1, SMAD1, SMAD4, SMC1A, SMNDC1, SNRNP40, SNRPA, SNRPA1, SNRPB2, SNRPD1, SNRPD2, SNRPD3, SNRPE, SNRPF, SNRPG, SNW1, SPI1, SRC, STAT1, STK11, STMN1, STUB1, SUMO1, SYK, TAF9, TBK1, TCL1A, TFDP1, TGFB1, TOB1, TP53, TP53BP2, TRAF2, TSG101, TTK, TXNL4A, U2AF1, U2AF2, UBE2A, UBE2I, UBE2L3, USP7, VCP, VEGFA, WAS, WASL, XRCC1

Column: 12920_2016_212_MOESM6_ESM.xlsx-Prostate-MAG-Gene_Symbol
Genes (333): ABCB4, ACTG1, ACTN2, ADCYAP1R1, AKAP8L, AKT2, AKT3, AP1B1, AP1G1, AP1G2, AP1M2, AP1S1, AP1S3, AP2A1, AP2A2, AP2B1, AP2S1, AP3D1, AP4B1, APH1B, AR, ARAF, AXIN1, AXIN2, B2M, BACE2, BAD, BAG1, BAX, BCAP31, BCL2L1, BCR, BID, BIRC3, BIRC7, BMP7, BRCA2, BTRC, CANX, CASP7, CASP9, CBLB, CCNH, CCR5, CD14, CD19, CD28, CD3E, CD3G, CD4, CD63, CD74, CD79A, CD80, CD82, CD86, CD8B, CDC16, CDC25B, CDH1, CDH2, CDIPT, CDK4, CDK5, CDK6, CDKN2A, CDS1, CHEK2, CIITA, CLTA, CLTB, CLTC, CR2, CRH, CSF1R, CSNK1D, CSNK1E, CTBP1, CTLA4, CTNNA2, CTNNA3, CTTN, CXCR4, DAPK1, DCLRE1C, DKC1, DNM1, DNMT3A, DPP4, DSP, EFNA1, EFNA4, EGLN2, EGR2, EHMT2, EIF2AK2, EIF3C, EIF3CL, EIF3G, EIF3I, EIF5B, ELAC2, ELOB, EPHA5, EPHA8, EPHB2, EPHB3, ERBB3, ERCC1, ERCC2, ESR1, EXOSC5, EZR, FASLG, FGF1, FGF4, FHIT, FOSB, FZD8, FZR1, G6PC1, GGA1, GHR, GNL3, GOSR1, GRB2, GRIA1, GRIA3, GRIN2A, GRIN2B, GRIN2D, GRK2, GRM3, GSPT2, GTF2B, GTPBP4, HDAC1, HDAC10, HDAC3, HDAC5, HDAC6, HDAC8, HERPUD1, HGS, HIP1, HLA-DQA2, HLA-DRA, HRAS, HSP90AB1, HSPA5, HTT, ICAM1, ICOS, ID2, IGF1R, IKBKB, IL10, IL12B, IL2RA, IL2RG, IL6, IL7R, IRF3, IRF7, ITGA11, ITGAD, ITGAL, ITGAX, ITK, JAK3, JUNB, JUND, JUP, KAT2A, KRAS, LAMP1, LAMP2, LAT, LCK, LEF1, LPAR2, MAD1L1, MAD2L2, MAP2K1, MAP2K2, MAP2K3, MAP2K6, MAP3K11, MAP3K5, MAPK12, MAPK3, MAPT, MSR1, MTFMT, MTOR, MYB, MYH10, MYH14, MYH6, NAPA, NCSTN, NFKBIE, NFYA, NHP2, NOS2, NR0B2, NR1H3, NR1H4, PAK4, PARD6A, PATJ, PCK1, PDE4C, PDGFRA, PDGFRB, PIAS2, PIK3CG, PIM1, PKN1, PML, PNN, POLB, POLE, POLR2A, POLR2C, POLR2D, POLR2E, POLR2H, POLR2I, POLR2L, PPARD, PRKACB, PRKCG, PRKCQ, PRKCZ, PRLHR, PSMB1, PSMB2, PSMB5, PSMC3, PSMC5, PSMD4, PTEN, PTPN6, PTPRC, PTTG1, PXN, RAB3A, RAC1, RAD23A, RANGAP1, RARS1, RASGRF1, RASGRP1, RB1, RBPJ, REL, RET, RFC2, RIMS1, RPA3, RPA4, RPL11, RPL23, RPL4, RPLP0, RPS14, RPS17, RPS23, RPS3A, RPS4X, RPS6KB2, RXRB, SAP18, SEC61A1, SEC61A2, SF3B3, SFTPD, SLC12A2, SLC3A2, SMC1B, SMURF2, SNAP23, SNRPD3, SNU13, SOCS3, SPI1, SREBF1, STAT1, STAT2, STK11, STUB1, STX11, STX1A, STX1B, STX4, STX5, STX6, STX8, SUFU, SUMO1, SUMO2, SUMO3, SYK, TCF7, TCL1A, TGFA, TGFB1, TGM2, THRB, TNFSF10, TP53, TP53BP2, TRADD, TSC1, TSC2, TYK2, UBE2I, UBE2L3, UNC13A, UNC13B, USP7, VAMP2, VASP, VIPR1, VIPR2, WAS, WASL, WEE1, YWHAE, ZAP70, ZBTB16, ZBTB17
